Paper: PMC10590682
Source: Rummagene, which extracts columns of genes from supplementary tables. Genes are given as human symbols even where the study used another organism, and not in the table's order.

Column: JDB-15-838.nxml--Target_gene_s
Caption: sources are carried in EVs and trafficked to target cells/organs (Figure 3 and Table **2**)  EV‐miRNA‐mediated intercellular crosstalk in T2D pathophysiologyNot identifiedTRAF3SIRT2FGF21PPARγSOCS1PPARδNDUFA4HSP60IRS1PHLPP2FOXO1PTCH1Cip/Kip familyNADKSIRT1
Genes (12): COXFA4 FGF21 FOXO1 HSPD1 IRS1 NADK PHLPP2 PTCH1 SIRT1 SIRT2 SOCS1 TRAF3
